Paper: PMC4404609
Gene lists read by software from the paper's tables and supplementary files (Rummagene). Names were converted to human gene symbols, whatever the organism studied; row order is not kept.

Column: 12864_2015_1381_MOESM10_ESM.xlsx-Nonagenarians-Additional_file_10a_Gene-CpG_pairs_demonstrating_a_correlation_between_the_methylation_and_expression_levels_in_nonagenarians
Genes (230): CHORDC1, ACSL1, GSN, SMAD2, ZNF609, RETREG1, REC8, MXRA7, MAML3, RALA, ZNF154, PRICKLE1, INF2, AHNAK, ZNF22, TMEM121B, VMP1, HLA-DPB1, EDARADD, LPIN1, MCTP1, MEF2C, HCK, ICA1, AUTS2, DIP2B, DUSP10, ITGA6, SYK, CACNA2D3, WEE1, PTPRM, MLKL, STAP1, ZSCAN18, LRRC1, GAS7, CREB5, IRS2, IL18BP, ZNF69, MARCO, ADAM9, WDFY4, FAM13A, GNB4, RGS10, WDFY2, ARHGAP24, RNF144B, LRRN3, FCMR, ST8SIA4, SP140, SCRN1, F2R, LILRB4, MTMR10, TDRD9, GBP5, SSBP4, SREBF1, GFI1, TGFBR2, PSMB9, CELF2, RFTN1, PRORP, CCDC88C, IFNGR2, UBE2E2, CMTM4, BCL11A, FYN, OSBPL3, SH3PXD2A, LPAR1, ZNF577, EFHD2, TTPAL, SYNE2, BAZ2B, MACROH2A1, SRPK2, KMT2A, SERINC5, DLG4, NET1, HK1, LMO2, GZMB, TCF4, BLTP3A, ZNF516, MAN1C1, BACH2, ITGB1, SYTL3, MEGF6, BTBD3, TBC1D9, DCAF16, MPZL2, CAPN2, PYHIN1, PALLD, NAGK, ABLIM1, FBN2, TRIP6, CCNY, FASTKD4, ITGAL, ZNF831, SPRED1, ERGIC1, FAM117B, CHMP7, FAM171A1, PKIA, PLXDC2, NOD2, YWHAG, FBXO3, RAP2A, HOXC4, CCDC149, RBM47, ZFHX3, AFF3, ZBTB16, CBX7, DNAJB6, CHSY1, SNX16, RYR1, KLF6, CRISPLD2, HAVCR2, ENTPD1, PLD6, CLEC4D, GAA, TMEM9, CSF3R, GAL3ST4, IFNG, LRRC8D, NIN, PTK2, TBK1, HLA-F, AGO2, FOXP1, SATB1, ACTN1, ROBO3, DAB2, IDH2, PDGFD, PTTG1, BZW2, SORT1, TNS3, OSBPL1A, AXIN2, TMEM144, LAG3, TRIO, RAB31, TMEM181, TMEM131L, NFE2L3, PTPN7, HHEX, CHST13, STAT4, LHPP, PIK3IP1, COL9A2, SERPINE2, ABTB3, CHI3L2, TRAF3IP2, ALOX5, LDB2, CASZ1, RUNX3, RPA2, SIPA1L2, EIF3M, SVIL, RORA, MYOM2, CCR7, CD86, ZNF805, TGFBI, LUZP1, SPTBN1, RPTOR, ACTA2, WRAP73, UGP2, CD96, DAPK1, RNF135, ARHGEF11, TIAM1, RAB24, PAM, CHST15, LEF1, TNFSF14, SEMA4A, PAK1, PCSK5, CRTC3, SCARB2, MCOLN2, GRM2, CISH, CCDC106, SWAP70, SIRPA, CHN2, RASSF1, FCRL6, GNAI3, ATXN1

Column: 12864_2015_1381_MOESM10_ESM.xlsx-Nonagenarians-Unnamed_6
Genes (23): CD86, RORA, STAP1, AXIN2, BACH2, PIK3IP1, FCMR, PKIA, CRISPLD2, MAN1C1, BCL11A, ZSCAN18, ABLIM1, LEF1, CREB5, FAM13A, FAM171A1, SERPINE2, CCR7, LRRN3, FAM117B, ACSL1, ATXN1

Column: 12864_2015_1381_MOESM10_ESM.xlsx-Nonagenarians-Unnamed_10
Genes (19): F2R, FAM117B, MCOLN2, ZSCAN18, MAN1C1, BCL11A, ABLIM1, STAP1, CCR7, GFI1, ACSL1, RETREG1, LRRN3, BACH2, LAG3, FCMR, LEF1, RORA, FAM13A

Column: 12864_2015_1381_MOESM10_ESM.xlsx-Young_controls-Additional_file_10b_Gene-CpG_pairs_demonstrating_a_correlation_between_the_methylation_and_expression_levels_in_young_controls
Genes (37): LCK, IFNG, ABTB3, ABLIM1, HLA-DPB1, NOD2, TGFBR2, CD68, LRRN3, AHNAK, FCMR, ITPR3, LY9, BACH2, IGF2BP2, PIK3IP1, RETREG1, MLKL, APLP2, IQGAP2, PTP4A2, BLTP3A, SLC1A5, MTA3, CTSD, HOXC4, AXIN2, EFHD2, CYB561D1, BZW2, TMEM41B, ANXA1, PSMB9, NFE2L3, FCRL6, AGO2, MAN1C1

Column: 12864_2015_1381_MOESM1_ESM.xlsx-Additional_file_1-Unnamed_8
Genes (2055): CYP27C1, CAP2, IGSF22, CENPF, PRTG, MMP12, TDRP, ALDH2, APOLD1, SNED1, LRRC59, PDHA2, EYS, ZNF844, GKN2, HLA-DQB2, MORN1, EPHA7, TRPV6, TINAG, FMOD, OR51B4, NOD2, CPSF6, KCTD5, DKK4, NT5C1A, INSL5, ARHGAP12, PEX14, TAFA5, GDA, PRDM14, UNC13C, BPIFB1, ADAMTSL5, NET1, HS3ST1, CDH8, SEMA3A, BCAR3, PGLYRP2, PIBF1, HOXD11, EXOC4, CRHBP, NKX6-1, ADAMTS19, LRRC3B, MEIS1, OPRK1, IQCF5, TRHR, LIMD1, MMP24, MMP16, ZNF572, SIM1, LRRC43, FGD4, PIGV, CDK2AP1, PTCD2, MMP13, TENM4, TEX55, PAK2, ASIC2, ZNF787, SATB1, SRGAP1, MEPE, TBC1D4, KRT2, ZNF154, KCNA1, MYOM2, RXFP1, NPNT, FGF18, ABLIM3, MARCKS, RANBP17, CACNG2, ATP8B1, DNAJB6, SOS2, OTUD7A, AFF1, SERPINI2, ACSM5, SGMS1, FGF14, PCDHB16, EDARADD, RAC2, FOXK1, FAM124A, LCP1, ADAMTS16, DISP3, ZMIZ1, SYPL2, BRF1, TXNDC11, SPRED3, RAPGEF1, ANO7, UTP14C, HOXB3, ITIH3, LASP1, NRIP2, PACSIN1, ADARB2, PGR, NR2E1, PHOX2A, PROX1, MOCOS, OR6Y1, TRPC3, MAPK10, ZNF549, BLTP3A, SCOC, FOXC1, KRT23, SBF2, RPTN, HCK, SRCIN1, ZNF677, SERTM1, MED1, WDFY2, SP9, MYO7B, EML2, CLASP2, AGBL4, ECRG4, DSPP, ANKRD46, GSX1, VWF, CDC42BPB, NFXL1, TNP1, VPS37B, SYT12, NWD2, XKR6, DGKI, ST6GALNAC3, ICAM5, TMCO4, MDGA2, CRBN, SWSAP1, GFOD1, UCHL1, CARMIL1, EGR3, SYT9, KANK4, LRRC30, AGAP3, CNN3, ZSCAN12, MYO1D, FAM47E, SLC25A2, HOXC4, GABBR2, MMRN1, CDK14, NADSYN1, ACTL6B, ALDH1A3, NOTCH3, TSPEAR, DNAH17, DRD5, KLHL14, INPP5B, LRP1B, C9orf152, HMCN1, POLK, STK39, KCNA5, C2CD2, SERINC5, RSPH9, FRMD4A, FAM43B, SLC16A1, ABHD5, C14orf39, ASXL2, TCF7L1, CKB, FOXE3, SIPA1L2, COL4A2, GNB4, HOXD4, DNASE1L3, ALKBH5, SLIT3, EBF3, BARHL2, WNT5B, MSC, PLXNA2, PTH1R, ZIK1, STOX2, FAM3D, RAB42, ZCCHC24, HMX2, TREM2, OR9A4, MICAL2, GIPR, TMEM167B, MTNR1A, ELAVL4, SIK3, ZYG11A, H2BC11, ANKRD44, DRD4, SLC19A3, SAXO1, ESRP2, LIME1, ZNF496, MGAT5, SYTL3, G6PC1, ONECUT2, WNT10A, ZNF285, VWCE, XKR4, PSORS1C1, KCNN1, MARCO, LDLRAD1, MECOM, NOP14, FAM163A, ALK, NCAM2, PMPCB, ILDR2, LRRC4C, RAP2A, KYNU, GPC6, GLT1D1, LPCAT2, DCANP1, TFAP2D, NLRP14, NID1, GPR176, SASH1, PTCHD4, PDGFRA, ADGRB1, GRIN3A, GNMT, GTF2E2, OR8S1, ERI3, NCOA2, OPRD1, ANKRD40CL, ATP6V0D2, DNER, HLCS, ZBTB38, PRMT8, LRP5, BTNL2, CR1L, EPS8, DENND3, RTL1, PTPRE, DPP6, SUCNR1, ID4, ZNF471, LEKR1, CMPK2, ARHGAP32, ZNF608, TRIT1, PPDPFL, LGR5, SLC6A3, RUSC2, EDIL3, ZNF804B, RFPL4B, TRIM71, DCUN1D3, WNK4, LARP6, NAALADL1, MAML2, OR2H1, NRIP3, RAB6C, APBA1, GLP1R, ZNF578, FCHSD2, ANKRD11, N4BP1, SEMA3E, MYOD1, NSD3, KRT34, COLEC12, CAPN8, KCNS2, SHISA6, CPNE6, CYP2F1, FZD9, CACNG8, IL36R, ZHX2, FLOT1, GPR149, HECW2, FOXQ1, BMPER, SNCAIP, C12orf43, TBC1D23, SHQ1, ISL1, RUNX1T1, CRABP1, TCF15, IRS1, TRIL, ZNF462, CRMP1, MPP7, P4HA3, GALR2, SSH2, OTOL1, LAMC3, SMYD1, ZNF804A, WBP1L, TLN2, RAB13, CFAP299, FBXO39, SLC6A5, ARAP1, TMEM244, STX8, MSX2, SPMIP4, GALNT13, MCM3, MED20, DRC11, EIF2AK3, GSC, CABP4, ZNF835, ASH1L, APCDD1, APCS, DCAF16, KAT6B, DAPK1, CHN2, ANXA1, HTR1A, SLPI, ZNF98, ARIH1, FAM117B, RBL2, TUBB, ZNF106, GPATCH2, C4orf51, IQUB, ANKRD6, CA6, EFNA5, SLC24A2, FHAD1, SLIT2, PLSCR2, SCN8A, ADAMTS12, RGS7BP, GLP2R, AIM2, MCTP1, OXTR, OR5T3, PURG, HOXD10, VOPP1, IGF1R, OIT3, MTMR10, FRK, ENPP1, KCNH4, NMNAT2, FBXL4, IGDCC3, HYLS1, IFNGR2, ESRRG, CILP2, BAMBI, LRRC71, ROBO2, WRAP73, SAXO5, CYP2C9, LYZL4, NTM, NRSN1, ZNF831, CDH2, GIPC3, SMURF2, KCNIP4, TRIM50, GNA12, RASEF, GCNT3, FSTL4, CDKL1, NALF1, TK2, LRP4, RORC, PGAP4, MAN1C1, SMAD3, HLA-E, GSC2, ITIH2, SLC16A11, DSG1, SERP2, INPP5A, GNG12, MAGI2, LCT, NXN, PIK3CD, ST8SIA3, LIPF, KRT222, OSBP2, MLLT3, GLI2, HOXC12, NKAIN3, EFNB2, STC2, OR52E8, FHIP2A, ALX1, MACROH2A2, NKX6-2, TEF, NETO1, OCA2, CABCOCO1, C3orf22, TMEM161A, CD80, NLGN1, TNS3, TRIP6, POU2AF2, FREM3, VWC2, PPFIA4, HPGDS, TEAD1, TSPAN13, NFAM1, SLBP, KCNT2, TBC1D9, TMEM200C, AOAH, ALX3, THBD, AMZ1, ZNF148, SLC38A3, TMEM145, CHST6, CFDP1, ZNF114, KCNK2, FCRL2, ZDHHC5, OXCT1, MACROD2, PRRT1, CHRNA4, MAP1B, KCNE4, CHST11, FBLL1, NPFFR1, MAS1L, DLGAP4, PLBD1, JPH1, XYLT1, IGSF10, EPB41L3, CAMTA1, SCAND3, CTXN2, MYO1G, FLI1, OPCML, SMUG1, SLC9B2, ZNF664, ZNF251, PTDSS1, TAS2R39, ANGPT4, RGS17, CPA2, LCN6, LYVE1, RBFOX3, NPY, SLC8A2, CGAS, FCRL5, ZFPM2, LHFPL4, RBP3, UGT8, IDH2, OR10J5, SIX6, C11orf87, HRH1, PGLYRP3, ADGB, MATK, NEURL1, NTN1, SH3PXD2A, TMEM132D, PLD4, GJA5, FNDC3A, KISS1, MMP14, CNTNAP5, G0S2, ANO1, CA14, ZNF536, LGI2, CRYL1, ZBTB46, LMTK3, BHMT2, PLA2G4A, SVIL, CARD11, GBE1, SYT7, LYPD6, LAMA5, CYP2U1, SLC32A1, AFG2A, LHCGR, WASL, PLET1, ACSL1, RFTN2, DST, WDFY4, KRTAP19-1, ZNF454, FGF6, SORCS3, SGMS2, LVRN, MAST1, RNF144A, ADGRA3, MUC13, ADAMTS6, C6orf118, WDR37, GPX6, VAX2, SLC4A9, CCDC149, VSNL1, DNAH1, TTC7B, SLC43A2, KLRK1, SH2D4A, SP6, PLEKHA6, CTSG, ARHGAP29, ABCA13, TAS2R40, TTC28, ATM, EFCAB11, TMEM179, ISL2, RIMS2, AK8, ABTB3, MYT1L, HSPA1L, TPCN2, FGD6, PREX1, OR10X1, ANTXR1, ODAD4, GALNTL6, IQCH, SFSWAP, THSD7A, TRIM29, ZIC5, IGFL4, DAB2, CCL13, AHSG, SEMA3C, RGS2, LAMP5, GRIK3, GOLGA3, GRM6, TMEM196, SOX5, AMOTL1, SCCPDH, GCSAML, ATP6V1C1, CAMP, ARMC9, RBP4, HOXA9, KRT1, NYNRIN, SEMA5B, ADGRD1, METTL16, AKAP6, PITPNM2, WSCD2, IFIT1B, STARD7, IRS2, ADGRL3, HDGFL1, SLC35F4, ZNF474, LUZP2, UNC79, MTCL2, MGAT3, MEI1, CAPN11, RPS6KA2, UBE2QL1, BAIAP2L2, LHFPL6, PIP, OR10G4, SCN9A, OLFM4, GZMB, UNC5C, SULT4A1, DPPA3, ARHGAP24, CRISPLD2, MYL7, CYP2B6, PCDH7, ADAMTS9, CDK15, ATP2C2, GMPR, ST6GALNAC1, OXGR1, TRIM58, DAAM2, SDE2, BTC, GABRG3, CXCL3, ITGB5, DNAH7, ZNF418, HTT, TMC3, HOXD3, ARHGAP44, HOXC9, SLC22A9, CCDC85A, DHX8, ZFP42, TENM2, RAET1E, PLPP4, SUB1, CCN2, COL23A1, SH3GLB1, ZNF710, MPO, HOXD13, RDH12, KCNA4, MPPED2, FABP3, PEX5L, FLRT2, OR5B21, ZBTB17, PIEZO2, MEAK7, GNAI3, JARID2, TTPA, EFHD2, ZNF470, SST, ZNF598, CA4, LGALS3BP, HOXD9, MARCHF1, MARK1, HAO1, ARRDC4, DIP2B, STAP1, SH3BP2, GAPDH, CLCA2, BMP7, UBQLN3, SDR9C7, LRRC1, HECA, CYP26B1, SLC25A33, ITGB3, RBM47, TNF, TWIST2, CRYM, BPIFB4, HSF2BP, OR2B2, ABCB11, NBEA, DIP2C, KDR, ASCC1, HPCAL4, GLIS1, PACS1, NKAIN2, FAM50B, HMHB1, LAYN, RBM22, DPYSL5, S100A16, DPYS, ZBTB8B, ADRA1D, MYO5C, CACUL1, LMOD2, SKOR1, ZNF492, OBSCN, M1AP, TMEFF2, HOXA7, SNAPC5, EIF5A2, KALRN, TTYH3, AKNA, ATG16L2, TMEM9, ARSJ, EVX2, HDAC3, STAT4, CAPN13, PIEZO1, CELSR3, PRKCA, SWAP70, MAP7, FIGN, NDST3, TMEM144, NUCB2, ANTXRL, MYH4, CACNA2D1, PRDM4, KCTD8, ZNF740, SLC49A3, LRATD1, CLDN9, ADORA2A, PCDH17, SDR42E1, ZNF69, COBLL1, TAS2R16, SLC6A1, KIAA0825, GRB14, PHLDA3, DCSTAMP, SLC12A1, ITGA9, RTKN2, UTF1, ARIH2, APOH, FCRL6, HEPACAM, ARHGEF10, CLVS2, ATP8A2, SLC9A1, STK40, SPTBN4, OSBPL6, VSTM2A, MAFB, ZFAT, INA, RBM20, MRGPRD, IBSP, UCP3, NKX3-2, TFAP2E, DES, GADL1, FITM1, ARHGEF16, CHCHD3, COMP, KLF7, FAM184B, FILIP1, GPI, IGF2R, DBX1, TRPM2, SAMD12, CHL1, MAP3K20, ELFN1, WNT6, IRX1, CPA3, FLT1, ABCA4, ABCA1, BTBD3, IL1RAP, PLD5, SOX8, TAF4, CCL1, LHX8, EPCAM, HAL, KLHL29, MAP2, CRB2, PROK1, SLC25A22, CCDC175, MAP2K3, LHX2, SRSF7, SCN11A, PRRT2, SHROOM3, ZNF814, SYNDIG1L, LARP1, DENND5B, CBL, MLNR, PPM1H, ARHGAP22, SGPP2, CLEC14A, COL24A1, CHST15, ADCY4, RRAGC, DCBLD2, PDZD2, PTN, FOXA1, ARL14, SEMG1, ADCY2, PRICKLE1, PRKD1, ART1, PSD3, COX10, MCOLN2, LPL, PHACTR1, NEBL, CASKIN1, FZD1, CLEC16A, TNS1, CDC5L, PAQR9, AVPR1A, NMUR2, NALCN, SOCS6, ERCC8, IRX6, NXPH4, GNAT3, PPP2R3A, SUGCT, MED13L, OR10J1, RNF169, CBS, ZSCAN5B, SRPK2, FREM1, LIN7A, EXD3, ANKFN1, WDFY3, NDUFC1, FGF12, NEGR1, STK32B, MASP1, OR7C1, KIF26B, ZNF177, DEUP1, RAD51AP2, TM6SF2, GRIP1, RAPGEF5, SHANK2, TTLL11, ARHGAP31, RIMS1, TTC23L, ZNF35, PDZRN4, CLCN6, NFIB, RP1L1, CYP1B1, RAB32, ARL3, FOXD3, TUBA1B, TAFA1, RAI1, DACT3, ITPKA, COL9A3, SFRP2, ZNF233, PTGR3, ENTREP2, ADRB1, TTC39A, MAL2, SFMBT2, CACNA2D3, SPRED2, TFAP2A, GCM2, SLC12A8, RHBDF1, USP43, SPACA6, TECTA, BTBD18, LACRT, TMEM220, LRRK1, CBX7, HBB, UXS1, CACNA1B, MFHAS1, POU4F3, NEURL1B, LRRC10, EEIG1, SPTA1, H3-3B, ZFP28, OR11A1, SLC9A2, TTLL8, GJC3, IL17RA, MYH15, CCSER1, TIMP2, SLC2A5, MYO10, KIAA1671, WDR70, MKLN1, FABP1, IFNG, ZIC1, OR5A1, VPS18, KCNV1, ASB2, ABTB2, ITPR3, EDDM3B, RASAL1, GSK3A, MEGF6, NAV1, EHBP1L1, RPA2, FJX1, SLC25A41, CNTN4, MYO1E, SPRED1, SPATS1, PTPN14, SLC7A11, KCNH8, FOXI2, PON1, PNRC1, TIAM1, DLG2, PTTG1, NOTCH4, NDFIP1, CCNJL, SYNGAP1, ZC2HC1B, EGLN3, LGTN, DNAH5, ZC3H12C, CELSR1, PRR18, COX7B2, SLC44A4, SALL3, FGD5, MTUS2, SLC15A1, CSPG5, CCDC12, SPATA16, ZNF433, MEF2C, CFAP45, FCSK, RFLNA, PDGFC, RFTN1, IGF2BP3, MEIOC, NOS1, PDE1C, RTRAF, LAMP3, CALCRL, ZNF423, PLD6, GREM1, INHBB, TRIO, CNTNAP2, CXCL1, FBXL19, ENPP6, HERC1, HAVCR2, PRKAA2, SH3RF3, ZFHX4, C19orf38, TMEM181, RFX6, ULBP2, DNAJC6, CHST9, SHANK3, BST2, DAB2IP, TINAGL1, CLEC4D, UBR4, MRC2, ROBO3, FAM171A1, CAPS2, TMEM86A, SEMA4A, LDLRAD2, SMPD3, FBN2, HSPG2, GRIN2C, CCDC24, NAA25, TBX15, HECW1, CTTNBP2, DUSP5, TLL1, SOD3, LYZL2, INTU, DKK1, RYR3, COL16A1, CD248, TUSC1, ZFP2, PODXL2, SOX11, EHD3, RCAN2, IQGAP2, KLF5, ISM1, TRDN, TLCD5, FAM107B, OR8D4, MEST, MTCL3, HLA-DPA1, CNBD1, TES, PIAS1, ERC2, GALNT17, ARNT2, OR8D2, ANK3, ADAMTSL3, GC, RIPPLY2, PRDM6, APPL1, MTA3, GTF2H4, ZNF229, KCNK15, SERTAD2, PNOC, SYT8, DNAH11, MUC6, FBXO46, RNASE3, TRIM15, UBALD1, MCOLN3, SLC24A3, MOGAT1, NMNAT3, ADAMTS20, BLTP2, TFAP2B, KCNB1, ATOH1, CIB4, HSPA5, SLC5A8, FAM20A, SCN4A, MICU3, LAMB1, DTX4, CDH17, SATB2, GXYLT2, LMX1A, GRHL2, TBR1, CDH3, KCNK1, ADAMTS8, GKN1, SCHIP1, TGFBI, HSBP1L1, FZD7, FARP1, CCDC146, TLK1, GDF6, SFRP5, EGF, EN2, CYYR1, GLYAT, CLPB, ASXL3, RSPRY1, MBL2, FGF10, KIRREL1, GRK5, ZDBF2, IL6, INAVA, RGS6, ATXN2, CHST13, CAVIN2, PDE7B, KEL, GRID2, ZNF304, PGCKA1, LDLR, METAP1, GJD2, ATP13A5, GYG1, NAGK, FGFBP1, HAAO, NRP1, ADORA2B, FMN1, MMP8, PRORP, RAB18, PGM5, TBX18, MTARC2, MACC1, SLC7A14, TRIOBP, KLF13, COL4A1, PRTFDC1, HS3ST2, SLC22A15, CEACAM4, NINL, TARDBP, MTMR7, SOX4, PDZK1IP1, ST6GALNAC5, PAPPA, ITGAX, AANAT, DPF3, SLC25A42, ANAPC10, STAC, GPR135, MATN3, CPQ, WDR72, GPC5, PCOLCE, LPCAT1, ZNF354C, GULP1, L3MBTL2, SPTBN1, SMYD2, VAT1L, RETREG1, WASF3, BNIP3L, SIM2, USP18, ALKAL2, PRUNE2, ATP9A, KCNJ2, RNF150, KIAA1614, VSTM4, SRD5A2, ARHGAP20, CACHD1, HOXD8, B4GALNT3, TSPAN12, CNIH3, SPATA20, MRM1, SPINT3, ARFGEF3, CNKSR3, LGALS1, HEATR5A, FERD3L, DOP1B, MMP17, RNF207, NEK10, NWD1, PNLIP, CBLN1, CSNK1G1, CLDN1, TPH2, RAB38, PTGS2, UBTD1, KIF5C, PITX1, STT3B, FMNL2, PKIB, PTK6, CD1C, RASSF3, SERPING1, ALPL, TSBP1, SLC16A4, ANGPT1, TNFRSF21, ARMH1, NANOG, TAMALIN, MYH7B, OR10G9, CPED1, ATPAF2, SOX17, SIX3, GPR78, B4GALNT1, TMTC1, SSBP2, TAF1B, PLEKHF2, WNT7B, KLF14, WNT5A, SRRM3, CLDN11, CTNND2, BRINP3, AGR2, KIF3C, ERGIC1, TSPYL5, PRDM13, DICER1, ZNF223, CHSY1, SH3PXD2B, TRIM2, CRYGB, DCLK1, MOB3B, PAPLN, SSUH2, SH3BP4, CRIM1, SH3RF2, ZNF530, ARMC3, MICAL3, PYGO1, IRX5, FHDC1, NRIP1, IQCK, HS3ST5, DSCAML1, WDPCP, ZSWIM4, RAB3C, PDCD1LG2, MED12L, ATP9B, CCER1, GANC, NXPH2, TKTL2, UNC13A, COL5A2, VMP1, MAP3K14, NPR3, BICDL1, KCNK12, ADGRF5, SLC16A14, HOXC11, SNX29, CCDC9B, MT1M, CACNG7, TBXT, TNFAIP8, PBX1, NTS, CRTAC1, OCSTAMP, ZSCAN1, ZBBX, GLDN, TCN2, ZCCHC14, UTRN, PDZRN3, ZNF528, DYDC1, SACK1B, PYGB, C8orf48, OTX1, GAL3ST4, DRC1, NFE2L3, NFIX, KHDRBS3, A4GNT, CDC42EP5, TRPM1, SYCP2L, SGIP1, CD302, KLF4, KCNS3, PCSK2, KCNA7, ELOVL2, DOCK4, ISG20L2, EIF3M, POFUT4, SKIDA1, TNK1, MRPL54, PGS1, KNDC1, CCDC88C, FAM135B, KCNS1, FPR1, ELAPOR1, CRLF1, TPRG1, NPTX2, TCN1, KIF12, ELOVL4, RGS20, CSNK1A1L, ITPKB, FYN, ZNF827, THBS4, OTULIN, TXNIP, DDAH1, PDE3A, TREML2, C1QL2, KCNK9, FAM13A, HOXB7, FOXG1, TCAF1, ANO3, SOX1, KCTD2, STXBP5L, TM9SF3, FLT4, GALNT9, TFAP2C, HPS6, TRPC6, BNC2, TWIST1, RNF144B, ASIC5, SLFN12L, PTCRA, PRLR, COA1, SPPL3, MMP20, AKAP5, UBD, ALPK3, KLHDC8A, EDNRB, ZNF609, RYBP, CXCL14, FOXI3, SIX1, TNXB, ZCWPW1, DNAH12, ACER3, KIFC1, PCSK5, ZNF853, LMO7, NKX2-4, FBXL7, RAB30, SLC18A2, MAFA, LONRF1, POPDC2, RAB31, TBCD, TBK1, RNF220, EEF1A1, PRSS55, ARPP21, TRPM8, MERTK, SLC35F1, FAM216B, FZD8, DMRTC2, RIN3, EPHB3, ADIG, SCTR, RAB40C, RAPGEF4, ANK1, LRRC8B, LMO1, SLITRK3, ATP10B, SCARB2, EP300, HLA-DPB1, TRIM26, SORT1, DYRK4, HCN1, GATA5, COL1A1, BANF2, TNC, SF3B3, CDH4, TPST1, FSIP1, TUBA1C, B3GNT7, SLC22A25, SMG9, ADGRB2, ANKRD45, UCP1, CLRN3, COBL, EMP1, FFAR4, GPR39, HOXC13, PRLHR, LRRIQ4, CLMN, NR4A2, MYRIP, LATS2, DOK2, TLX2, DCC, LBX2, PGAM1, CDR2L, BAZ2B, OR2D2, TF, HDAC4, ARHGAP23, GLI3, AKAP8L, VWA5B1, CCDC102B, LAMC1, ZNF695, SPEG, PON3, TBC1D1, CDS1, ZFAND3, ARL8A, BMPR1B, SLC8A1, SLC34A2, HSPB6, TP73, NUDT21, IGFBP7, DPP4, VIM, TMEM163, PKHD1, TBCB, TMPRSS11E, FGF23, KLHL30, NEURL3, C11orf16, CNOT9, PATE4, MOXD1, SHANK1, CUX2, KMT2A, MEGF10, SBSPON, RPS18, DIAPH3, COLEC10, CHMP4B, VSX2, UNC5D, CHGA, CCR2, PPP1R14A, WWC2, CHST3, TAFA2, CEACAM6, ELF1, NRG1, XXYLT1, LRMDA, METAP1D, LHX4, FNDC1, UBE2E2, CBLN2, NXPH1, FAM181B, CBR4, TDRD9, SYN3, LARS2, ARHGEF28, CRYGA, LRFN5, FAT1, HAPSTR1, RGS22, RXRB, CCR7, EPHA6, PCGF2, ASB18, CDH11, SORCS2, ADGRL2, LONP1, FOXC2, FAM81B, TMEM132B, GALNT2, RASA3, C4BPA, DEFB134, SPOCK1, ANO2, MAML1, CLDN7, EBF1, PSTPIP1, PDIA6, FLT3, MAST2, RNF208, GUCA2B, CXCL2, ERMN, CHMP7, OR13A1, RIN1, CAPZB, PHGR1, CDNF, MBOAT2, PRKG2, TIE1, DISP1, POM121L12, H2BC5, ADAM32, SLC6A11, CLIC6, OR10A7, NECAB1, CGNL1, HEYL, HAS1, TP53INP2, ZNF366, ITGAE, ADRB3, SVEP1, COL14A1, PADI2, JAZF1, ZSWIM2, KHDRBS2, KIAA1217, TAF1D, PPP1R3A, ZNF410, RSPO2, ITGA11, YWHAG, PODN, SKI, RASSF9, CDC20, SLAIN2, HOXA3, PAWR, KICS2, VAV3, RAPGEFL1, CFAP20DC, DENND2D, DOCK1, BPNT2, MMP9, RALA, ZNF217, CHODL, CRISPLD1, SH3RF1, LAMA1, CARD10, DCBLD1, NPY2R, MYO3A, PLXDC2, ZNF878, KCNN2, IL5, NSUN7, POU2F3, IRAG2, CHRNB4, FGF11, TBC1D22B, SLC5A7, DPYSL4, ANPEP, GRIK5, NPY1R, CES4A, MTHFD1L, TIAM2, C8orf34, ZBTB18, BICC1, CRADD, DDC, TGM3, LBH, SELENOT, TRIM67, FRMD6, BAHCC1, ELOF1, ABCG5, TMEM45B, LRRN1, CD163L1, GABRP, GPR83, C20orf202, GLB1L3, HLA-DQA2, GPRIN3, ZNF599, MEOX2, ZNF358, PRR16, ARFGEF1, OR5AN1, JAM3, TLL2, FAT3, ADORA3, OPA3, FEZF2, CABP7, PLK5, ZNF875, GBX2, CORO2B, MEGF11, RORA, EXOC6B, NEIL1, PPBP, JAKMIP1, KCNJ6, CYP7B1, SLC35E4, NR1H4, PELI2, TACR3, DEAF1, HTR1B, VIPR2, CLSTN2, NTSR2, FGF17, LGI1, PTPRG, RPL22L1, TERF2IP, RFXAP, ATOH8, EPS15, GUCY2D, SYT10, TOPAZ1, MCUB, L3MBTL4, ALOX5, RNF175, MITF, CNTN6, PTPRZ1, ZNF488, SDK1, ARHGEF12, DLX5, PRKCE, POU3F3, GDNF, SOBP, FOXR1, DAB1, USP6, CNTN3, DLC1, GPLD1, DIO3, MACROD1, LBP, TRIP10, OBSL1, WDR49, C5AR2, TRIQK, HS6ST3, DNAJC5G, RIIAD1, KDM6B, NAALADL2, GPR25, CCDC6, UGGT2, IGFN1, TCERG1L, SLITRK5, GRIN2B, GTF3C6, BDH2, LPIN1, SDK2, IWS1, IL36A, PRPH, PIK3CB, HOXD1, FBN1, MARCHF4, RGMB, SNTG2, F2R, OR2C3, VAC14, MAP1A, LHX1, RPH3AL, CTR9, CCL2, CRAMP1, H2BC26, SLC35F3, PARD3, PTP4A1, CCL7, PXDN, FBXO10, HOXD12, VWA2, ACSS1, WNK1, PIK3R6, SLC10A5, B3GNT9, CLMP, ST8SIA2, ATF3, AKR1D1, SLC30A10, PKDCC, SLC16A9, KCNG4, PPP1R1C, MIPOL1, SP5, CSMD1, ITGB8, BPIFB3, ZNF516, CIART, RAMP1, IL17RD, SDR16C5, IFI35, TNFAIP6, AJUBA, MUC12, BHLHE40, HRH3, FREM2, CLYBL, NOL4, CDYL, RNF186, MDC1, CBY2, DNAH9, AXIN2, TAS2R38, FMO1, LTBP1, TMEM154, SHISAL2B, CDH9, PCDH12, HHIP, KHDC1L, OR8B2, TTR, YEATS4, GPR6, FOXB2, WIPF3, PLEKHA7, S100A8, PKD1L1, CXCL8, TTC27, NMU, MAML3, TRHDE, CD36, DAAM1, ZNF606, RHO, LAG3, CUBN, ANKRD33B, KL, BRINP2, RAB7A, PRICKLE2, ALKAL1, PAX1, HHEX, KCND2, ZSWIM5, RGCC, MARCHF11, TRPA1, ARHGAP15, CREG1, KY, TDRD5
